Paper: PMC3271307
Source: Rummagene, which extracts columns of genes from supplementary tables. Genes are given as human symbols even where the study used another organism, and not in the table's order.

Column: CG-12-526.nxml--Gene_Region
Caption: **1**  Shows Both Confirmed Graves’ disease Susceptibility Loci and Regions Requiring Further Confirmation of Association. Table Adapted from Simmonds and Gough (2011) [166]HLA Class IIHLA Class ICTLA-4PTPN22IL2RαTSHRSCGB3A2CD40FCRL3TgTPOIFIH1DIO2ADRB2FCGRIIaIL23RIL-3IRF1PSMB8PSMB9PDCD1TNFαTCR-βFOXP3IL-13IL-4IL-1RNLTAVDRSAS-ZFAT
Genes (21): TPO, FOXP3, CTLA4, IRF1, ADRB2, DIO2, PSMB9, IL1RN, FCRL3, IL4, SCGB3A2, PSMB8, IFIH1, LTA, TSHR, PDCD1, IL3, IL23R, PTPN22, IL13, CD40

Column: CG-12-526.pdf-1-Gene_Region
Genes (23): PSMB8, PTPN22, TNF, IFIH1, TPO, PSMB9, IL13, TSHR, IL1RN, IL2RA, IL4, IL23R, PDCD1, FOXP3, ADRB2, DIO2, IRF1, SCGB3A2, IL3, CD40, FCRL3, CTLA4, LTA
